Paper: PMC11970017
Gene lists read by software from the paper's tables and supplementary files (Rummagene). Names were converted to human gene symbols, whatever the organism studied; row order is not kept.

Column: RA-015-D5RA01117E.nxml-Table_1-Compound_no
Genes (6): CYRIB, C3, C4A, C5, C6, C2
